Paper: PMC5078800
Gene lists read by software from the paper's tables and supplementary files (Rummagene). Names were converted to human gene symbols, whatever the organism studied; row order is not kept.

Column: srep35830-s3.xls-DEGs_cIPSC_EC_vs_hIPSC_EC-Unnamed_1
Caption: Supplementary Table S3
Genes (71): C1QTNF3, HYAL2, ALOX15B, TNFRSF14, TNFSF15, PRKCZ, CLEC9A, NLRP3, CD276, TRIM6, LGALS9, PANX1, CHIA, GATA3, TLR2, TEK, CAMP, CLEC4E, SCAMP5, NLRP1, CARMIL2, TRIM16, P2RX7, CCL3, CADM1, FGR, SPTBN1, CD244, VTCN1, IL33, CD34, CD14, IL4R, F2R, WNT5A, PTPN22, DRD2, FFAR2, RASGRP1, RGCC, CD274, F2RL1, IL33R, IFNG, PTGER4, CSF1R, IL1A, TNF, PAEP, MAPK11, AIM2, IL10, CRTAM, CD58, ABL2, IRF3, SYK, C5, HMGB1, IFNAR1, PYDC1, IL26, PYCARD, FCN1, NOD2, MAPK14, HTR2B, NLRP10, GLMN, NLRP12, XBP1

Column: srep35830-s2.xls-DEGs_cIPSC_EC_vs_hIPSC_EC-Unnamed_1
Caption: Supplementary Table S2
Genes (65): CXADR, LAMA4, CDH18, NECTIN2, CLDN15, CLDN12, CDH2, CDH3, CTNNA1, CD99, TJP2, ARVCF, PECAM1, JAML, CDH4, CDH12, CDH13, TJP3, PALS1, GJA4, CDH1, DSP, MPDZ, AFDN, OCLN, IGSF5, CLDN4, CDH5, F11R, ESAM, PARD3, CTNNB1, CLDN7, CRB3, GJA3, JAM3, CDH9, CLDN3, PTPRB, MCAM, GJA1, CDH10, PKP4, TJP1, GJA5, PATJ, CLDN2, CDH15, CD99L2, CDH8, PCDH12, NECTIN1, MARVELD2, JUP, CLDN6, CLDN11, CLDN1, JAM2, CLDN5, EZR, CLDN8, CDH11, CDH6, CTNND1, CDH7
